Paper: PMC6009776
Source: Rummagene, which extracts columns of genes from supplementary tables. Genes are given as human symbols even where the study used another organism, and not in the table's order.

Column: PHY2-6-e13723-s001.docx-0-Gene_symbol
Caption: the manufacturer′s instructions. Primers used for quantitative real‐time PCR analysis are listed in Table **S1**  Table S1. qRT‐PCR primer and probe information of genes studied including reference genes. TaqMan assay ID (Life Technologies/Applied Biosystems, Foster City, CA)  Click here for additional data file
Genes (9): CCN1, B2M, IL6, CHI3L1, IL15, FGF21, CCN2, PPIA, ANGPTL4
